Paper: PMC12870475
Gene lists read by software from the paper's tables and supplementary files (Rummagene). Names were converted to human gene symbols, whatever the organism studied; row order is not kept.

Column: main.nxml--Gene
Genes (6): ATP5F1A, COX5A, GAPDH, NDUFB8, SDHB, UQCRC1
